Paper: PMC11024764
Gene lists read by software from the paper's tables and supplementary files (Rummagene). Names were converted to human gene symbols, whatever the organism studied; row order is not kept.

Column: ol-27-06-14379.nxml-Table_II-Unnamed_0
Genes (10): AATF ABCC9 ADAMTS20 FOXC2 HELT NKX2-5 OLIG3 ONECUT1 PCDHGA12 PRRX1

Column: ol-27-06-14379.nxml-Table_III-Test
Genes (6): ADAMTS20 FOXC2 NKX2-5 OLIG3 PCDHGA12 PRRX1

Column: Supplementary_Data2.pdf-0-Gene_RefSeq_accession_number
Genes (8): AATF ABCC9 ADAMTS20 FOXC2 HELT NKX2-5 OLIG3 ONECUT1

Column: Supplementary_Data2.pdf-8-Gene_symbol
Genes (10): AVPR1A BARHL2 CBLN1 CDX2 DLX1 DLX2 DLX4 EVX1 FOXD3 SYNDIG1

Column: Supplementary_Data2.pdf-10-FOXE1
Genes (15): FOXL2 GAD1 GHSR GRIK2 GSX2 HAND1 HAND2 HOXA11 HOXA7 HOXB13 HOXC12 HOXC13 HOXD12 HOXD3 HOXD8

Column: Supplementary_Data2.pdf-11-HOXD9
Genes (13): IRX1 LBX1 LHX2 LHX8 LMX1A MOS MSX2 NKX2-2 NR2E1 OTX2 PAX6 PAX7 PDX1

Column: Supplementary_Data2.pdf-12-PCDHGA12a
Genes (14): PTGER4 RAX SALL3 SIM1 SIX6 TAL1 TBX20 TFAP2D TMEFF2 TWIST1 VAX1 WNT2 WT1 ZIC1
